Paper: PMC10797244
Gene lists read by software from the paper's tables and supplementary files (Rummagene). Names were converted to human gene symbols, whatever the organism studied; row order is not kept.

Column: CTM2-14-e1552-s001.docx-2-TCGA-PRAD
Genes (74): ABI3, ADA, ARRB2, AUTS2, CA2, CAPN12, CD53, CD9, CDK5RAP1, CELF2, CLEC12A, CLEC2B, CMC1, CRTAM, CTSH, CYBA, DOCK5, DPP4, EIF4A1, ELF1, EOMES, EVL, FAM177A1, FKBP11, FKBP5, FTH1, GAB3, GALC, GNLY, GPR65, GZMM, H2AZ1, H3-3B, HERPUD1, HMGB1, HMGB2, HOPX, IFI44, IQCN, ITM2B, JAML, LAG3, LST1, LTK, LYAR, MAEA, MAP3K8, MED30, MYL9, NBL1, NDUFAF8, NUDT7, OSM, PAXX, PDE4D, PDIA3, PLXND1, PPARG, RASD1, RASSF1, RHBDF2, RNF157, RUNX3, SLC75A1, SLC7A8, SMAD7, SMCO4, SPEF2, SRRT, SRSF2, TGFB1, TMSB4X, TSEN54, ZSWIM4

Column: CTM2-14-e1552-s001.docx-2-MSKCC
Genes (71): ABI3, ADA, ARRB2, AUTS2, CA2, CAPN12, CD53, CD9, CDK5RAP1, CLEC12A, CLEC2B, CMC1, CRTAM, CTSH, CYBA, DOCK5, DPP4, EIF4A1, ELF1, EOMES, EVL, FAM177A1, FKBP11, FKBP5, FTH1, GAB3, GALC, GNLY, GPR65, GZMM, H2AZ1, H3-3B, HERPUD1, HMGB1, HMGB2, HOPX, IFI44, IQCN, ITM2B, JAML, LAG3, LST1, LTK, LYAR, MAEA, MAP3K8, MED30, MYL9, NBL1, NDUFAF8, NUDT7, OSM, PAXX, PDE4D, PDIA3, PLXND1, PPARG, RASD1, RASSF1, RHBDF2, RNF157, RUNX3, SLC75A1, SLC7A8, SMAD7, SPEF2, SRRT, TGFB1, TMSB4X, TSEN54, ZSWIM4

Column: CTM2-14-e1552-s001.docx-2-AHMU-PC
Genes (71): ABI3, ADA, ARRB2, AUTS2, CA2, CAPN12, CD53, CD9, CDK5RAP1, CELF2, CLEC12A, CLEC2B, CMC1, CTSH, CYBA, DOCK5, DPP4, EIF4A1, ELF1, EOMES, EVL, FAM177A1, FKBP11, FKBP5, FTH1, GAB3, GALC, GNLY, GPR65, H2AZ1, H3-3B, HERPUD1, HMGB1, HMGB2, HOPX, IFI44, IQCN, ITM2B, JAML, LAG3, LST1, LYAR, MAEA, MAP3K8, MED30, MYL9, NBL1, NDUFAF8, NUDT7, OSM, PAXX, PDE4D, PDIA3, PLXND1, PPARG, RASD1, RASSF1, RHBDF2, RNF157, RUNX3, SLC75A1, SLC7A8, SMAD7, SMCO4, SPEF2, SRRT, SRSF2, TGFB1, TMSB4X, TSEN54, ZSWIM4

Column: CTM2-14-e1552-s001.docx-2-GSE25126
Genes (52): ADA, ARRB2, AUTS2, CA2, CD53, CD9, CDK5RAP1, CELF2, CLEC2B, CRTAM, CTSH, CYBA, DOCK5, DPP4, ELF1, EVL, FKBP11, FKBP5, FTH1, GALC, GNLY, GPR65, GZMM, H2AZ1, HERPUD1, HMGB1, HMGB2, HOPX, IFI44, ITM2B, LAG3, LST1, LTK, MAP3K8, MYL9, NBL1, NUDT7, OSM, PDE4D, PDIA3, PLXND1, PPARG, RASSF1, RHBDF2, RUNX3, SLC75A1, SLC7A8, SMAD7, SMCO4, SRRT, TGFB1, TMSB4X

Column: CTM2-14-e1552-s001.docx-3-Genes
Genes (58): ABCA13, ADGRB3, ADGRV1, APC, ATM, CACNA1A, CACNA1E, CFH, CNTNAP5, COL11A1, CSMD1, CSMD3, CTNNB1, DCHS2, DNAH17, DST, EPB41L3, FAT3, FBN1, FBN3, FLG, FOXA1, GAD2, GRIA1, HECTD4, HMCN1, KDM6A, KMT2C, KMT2D, LRP1B, MACF1, MUC16, MUC17, MXRA5, MYO15A, NALCN, NAV2, OBSCN, PCLO, PIK3CA, PTEN, RNF213, RP1, RYR1, RYR2, RYR3, SALL1, SPOP, SPTA1, STAB2, SYNE1, TNXB, TP53, TTN, USH2A, XIRP2, ZFHX3, ZMYM3
